Paper: PMC6389660 (part 1 of 3)
Source: Rummagene, which extracts columns of genes from supplementary tables. Genes are given as human symbols even where the study used another organism, and not in the table's order.

Column: Data_Sheet_4.xlsx-NwCRC_Nw-Unnamed_1
Caption: of GO categories and KEGG pathways enriched in the different comparisons is shown in **Supplemental Data 4**  Click here for additional data file
Genes (477): ZBTB2, PHF20L1, FAM120AOS, DZIP3, NXPE3, GRK2, PHLDB1, GPBP1L1, ATP8B4, RRAGB, LGMN, MMS19, ANAPC5, HGS, PCGF5, ACADVL, NKIRAS1, SPX, SMARCD3, SH3PXD2B, TANGO2, PRG4, ZMIZ2, GNB2, RFNG, ELF2, ETV2, TMEM214, KDM4B, FAM47E, CGRRF1, EIF3G, RNF123, NRDC, BUD31, GPR132, HNRNPUL1, PGS1, AAGAB, PTCD2, DCAF6, KDM6A, RNF38, BCOR, KRCC1, MARCHF7, TMEM204, LIAS, CCND3, TMEM234, ABHD5, P3H1, PCK1, PFAS, CCR5, CA3, INTS6, GCNT1, DUSP3, NSMCE2, PSME3IP1, RSBN1, KLHL13, SNCAIP, ADAM15, RTTN, RNASE1, ATRN, TPT1, IGSF3, NR4A1, PEAR1, CARS1, DOC2B, WNK1, NAP1L3, LTBP2, MFGE8, CLN3, CYTH4, CHKB, NOTCH2NLA, SH3D19, HPGD, OGFOD1, SEPTIN9, PI4KA, TFAP2C, SLC39A7, MAGED1, SH3GLB1, CTSV, ECSIT, AP5S1, LY75, SLC35H1, GLYR1, SANBR, NSD2, FAAP20, BEX4, TEF, ABHD6, PNPLA8, PDE7A, CYP2S1, SNX17, PARD3B, KAT6B, PDCL3, CREB1, LAT2, DCN, MEST, DSP, HTRA2, TNFSF10, CD2, SAT1, VAMP8, LETMD1, CPNE1, MRPS30, TBCB, CHD8, RNFT1, PCGF1, BIRC6, CITED2, MERTK, PCYT2, RBMS3, APRT, POLR1D, FAAH, NFKBIZ, DMAC2L, SEL1L3, NRM, IQGAP2, PREB, PSMC6, NT5C3B, ZNF433, EPHB6, LSAMP, CD53, PLEKHA4, CEP120, SFXN4, MRPL37, FCGR2B, HNRNPH3, MRPL20, ERI1, NOP56, TLE3, USP34, SGCE, ELP5, HSPA4, NRF1, TMEM59, AUP1, ANGPT1, KLF4, FCHO1, ZNF383, VPS53, TMEM14B, SPATA2, HSD17B4, TBC1D10A, ZNF668, EFCAB6, LDAH, ENOX2, OCRL, RPS6KA1, LGALSL, MRRF, ABL1, LARP7, DENND4A, ZNF664, POP5, CCR7, MGAT1, PGM1, LRRN1, LMNA, MLST8, SETD6, RIPK3, FTSJ1, RPS18, MAN2A2, ILF3, ISLR, ELP6, RBBP6, PAM, THNSL2, RPS16, PLIN1, SCUBE2, CTNNBL1, KLC1, SDR39U1, RUSF1, TUSC3, MSLN, VPS13D, ZKSCAN1, GSE1, RCOR3, CCL20, POLD1, SEC31B, NR1H3, SNX10, ECM2, AIDA, AFMID, BMP3, ENTREP1, CCDC88A, ZNF251, PDE1A, LARP4, SNX16, DDX42, PIP4P1, TENT2, DDX5, LDHD, PIGA, U2AF1L4, PLD3, MAPRE3, DPH1, TSPAN5, NHLRC3, FAM13C, DOK3, LRRN4, FAM47E-STBD1, ETFA, ARID3B, AIF1L, ACVR1, RALY, KANSL1, MSH6, KHNYN, RAPGEF4, PRIMPOL, AMPD2, ACP1, PRKAG2, MPI, FUOM, NACA, ADIPOR2, CTH, TM2D3, HLA-B, KTN1, PPP1R13L, TGFB3, CYBRD1, PEPD, SEPTIN11, CLIP1, PHF11, MUC16, ATP5F1A, NOMO3, DCAF8, ENY2, PHYKPL, ZNF3, NEK9, SMOC2, CLCN7, NNT, FCGR3A, LRRN3, CLDN15, PLA2G15, EPPK1, INPP5D, NCF4, ARL16, ABCA2, FZD6, ALDH7A1, REC8, EPC1, NECAP1, P4HB, KIF1B, NDUFV1, ADH1B, ANXA2, LAMB2, AMZ2, ALDH3A2, PSMA1, MRTFA, GCFC2, CCDC69, ALDH1A2, DIO2, SORBS3, EPB41L1, GBP2, CHD4, APOBEC3G, LRPPRC, MPV17, IAH1, TPSAB1, L3MBTL2, SRSF5, ZNF334, OGN, CNPY3, GLT8D2, FOXN3, HSPH1, PCID2, TMEM63B, TRMT9B, CHCHD6, TGFBR2, KDM8, FAM193B, AK3, CLPTM1L, STARD13, NCEH1, ZNF525, SLFN11, SLC35E1, ABITRAM, MAZ, RNF40, ZNF345, BAZ2A, STK25, ADGRD1, SLC39A10, TTN, CCNG1, SLC29A4, LGALS9, ADGRL1, OLFML2B, CXCR6, SRA1, ANKMY2, FUBP1, WDR81, ATP1A4, ADAMTSL4, RHOT1, TALDO1, IGSF8, PPP1R8, ARMCX5, ACTG1, TCHH, USP45, ARHGEF18, UTP4, MRPL43, ACTN1, TAMALIN, SH3BP5, SH3YL1, TRA2B, ENTPD4, TMEM8B, NFATC1, CFI, NFATC4, N4BP2L2, PATZ1, RFTN1, CHMP3, SMAD6, ARHGAP30, FYN, ELOC, TMEM231, BCAP31, C2, MPPE1, NUTM2A, CWF19L2, TM9SF1, RNASEK, BRD1, PIK3CD, HAUS5, CPXM1, TXNDC11, PSAP, YWHAZ, TRABD, ZNF559, ANXA6, KIAA1217, ATP2B4, CLDN12, PPP1R26, UPRT, CTPS2, CBY1, COQ10B, DHRSX, SLC12A4, ANKRD46, SLC25A16, SLC4A2, WASF1, SERPINA3, NAALAD2, XAF1, EXOC3, GOLGA2, CTSB, FHL2, VEZT, TM7SF3, SYN1, STAT1, NXT2, SPRED1, MS4A6A, TMEM129, ANXA8, PSMG1, CD9, PLEKHM1, LRIG1, CRBN, TOMM40L, RBBP8, PHLDA3, OAZ2, OTUD6B, ANAPC16, RIN3, POMT2, AP2B1, DMXL1, RLIG1, NAPG, DYM, CEP63, RBM26, CNN2, HSPA2, AK2, GFUS, ABL2, ECM1, TYK2, PARP3, AFG2A, TIMM44, TGFB1I1, PTPRU, MDC1, CAST

Column: Data_Sheet_4.xlsx-NwCRC_Nw-Unnamed_2
Caption: of GO categories and KEGG pathways enriched in the different comparisons is shown in **Supplemental Data 4**  Click here for additional data file
Genes (478): MAN2A2, AAGAB, TYK2, IGSF8, RPS16, EPB41L1, CLDN15, ADAM15, CPNE1, ARHGEF18, TAMALIN, ZNF383, AP5S1, HPGD, UPRT, MRPL37, LRPPRC, TALDO1, PIK3CD, TGFB1I1, SNX10, L3MBTL2, CEP120, PCK1, TIMM44, HSD17B4, TCHH, DZIP3, ACP1, LARP4, SAT1, SMARCD3, HTRA2, PSMC6, DMXL1, ENTPD4, CBY1, SMOC2, ILF3, STARD13, PGS1, LETMD1, SLC35H1, PI4KA, PLEKHA4, BRD1, DOK3, SETD6, PIP4P1, DDX5, PREB, TOMM40L, ANXA8, GCNT1, ZNF334, SYN1, NAALAD2, TMEM234, NAP1L3, ANKMY2, OGFOD1, SH3YL1, GCFC2, TLE3, ADGRD1, FUBP1, GBP2, AMZ2, LY75, SLC12A4, VPS53, FOXN3, CTNNBL1, HSPA4, PSME3IP1, ABL1, FAAH, MSLN, NCEH1, CD53, XAF1, CHD8, NNT, AMPD2, FAM120AOS, LGALSL, NXPE3, TANGO2, SPATA2, PCGF5, ALDH1A2, POLR2J3, ZNF559, ELOC, ALDH3A2, CNPY3, MAGED1, PCGF1, FCHO1, SGCE, P4HB, NT5C3B, ALDH7A1, RTTN, ECSIT, RIN3, NXT2, BEX4, THNSL2, PATZ1, LDAH, TRA2B, ERI1, GPBP1L1, PHLDB1, AUP1, RALY, LTBP2, SPX, VAMP8, WNK1, ABCA2, CREB1, PLD3, FCGR3A, FUOM, BAZ2A, NR4A1, NRF1, ISLR, NEK9, PTPRU, TBC1D10A, RAPGEF4, TMEM129, LARP7, CCDC88A, CTSV, CITED2, ACTN1, HGS, ATP1A4, NRM, BCOR, KTN1, ACADVL, PPP1R8, AFMID, RIPK3, LRIG1, INTS6, MDC1, NUTM2A, CWF19L2, NRDC, OTUD6B, FAM13C, SEL1L3, CCR7, ANGPT1, PHF11, RFNG, KLC1, ENTREP1, SH3BP5, GLT8D2, LRRN1, GNB2, MGAT1, LMNA, TNFSF10, RBBP8, CRBN, SH3PXD2B, SLFN11, KAT6B, SNCAIP, SANBR, N4BP2L2, KANSL1, IQGAP2, C2, RRAGB, POMT2, DYM, CCDC69, MMS19, SNX16, WASF1, BCAP31, PEAR1, ADGRL1, NACA, EPPK1, CLCN7, CARS1, HNRNPUL1, NFKBIZ, SERPINA3, PRG4, TXNDC11, TMEM231, ZNF433, BIRC6, PSMG1, NFATC1, RNASEK, TMEM214, GFUS, RBBP6, PLIN1, PCID2, SNX17, ANXA2, NSD2, PSAP, HSPH1, OGN, PNPLA8, ELP6, CGRRF1, AK3, ANKRD46, AIDA, ECM1, PDCL3, ARL16, ELF2, ELP5, AP2B1, ATP5F1A, KIF1B, ENY2, ANXA6, MRPL20, GOLGA2, MFGE8, BUD31, MRTFA, MSH6, ATP2B4, TGFB3, CHKB, KLF4, PSMA1, LIAS, ADAMTSL4, SEPTIN9, TTN, GPR132, PIGA, ATRN, ARMCX5, ADIPOR2, TM7SF3, MARCHF7, STK25, PARD3B, SRA1, TPSAB1, KIAA1217, ZBTB2, KRCC1, TSPAN5, NOMO3, PLA2G15, DPH1, CCR5, ARID3B, PHYKPL, DSP, TENT2, PFAS, CHCHD6, PRKAG2, POLD1, CCL20, WDR81, FYN, ACVR1, SLC39A10, NDUFV1, DCAF8, TUSC3, CCND3, USP34, RPS18, MUC16, RNF38, LGMN, DHRSX, GRK2, RPS6KA1, SH3GLB1, LRRN3, SORBS3, CTSB, MERTK, ZNF668, PDE1A, SLC29A4, ZNF251, CXCR6, GLYR1, RNFT1, ABHD5, U2AF1L4, FHL2, RHOT1, LGALS9, RSBN1, ACTG1, EPHB6, FAAP20, MPPE1, SFXN4, TM2D3, HSPA2, REC8, RUSF1, DOC2B, SDR39U1, FAM47E-STBD1, HAUS5, MRPL43, CTH, ZNF117, STAT1, NOP56, DIO2, RFTN1, PPP1R26, PLEKHM1, PTCD2, FAM193B, NAPG, UTP4, PCYT2, FZD6, P3H1, MAPRE3, AIF1L, ZNF3, TRABD, KLHL13, RLIG1, TPT1, KDM8, SEC31B, CCNG1, POLR1D, MEST, CLN3, RNF123, ETFA, CD9, MAZ, SMAD6, TFAP2C, PAM, PHLDA3, NR1H3, DENND4A, YWHAZ, MPI, ABITRAM, ETV2, AFG2A, SPRED1, ANAPC16, CHMP3, COQ10B, TMEM14B, OLFML2B, HLA-B, CEP63, NSMCE2, KDM4B, PDE7A, ARHGAP30, PGM1, GSE1, ABL2, DCN, FCGR2B, NFATC4, CTPS2, SCUBE2, NECAP1, ZNF664, ZNF345, ZKSCAN1, FTSJ1, USP45, SLC25A16, IGSF3, DDX42, TMEM59, TMEM204, SRSF5, LDHD, CLPTM1L, ECM2, MS4A6A, POP5, PEPD, LAT2, CFI, PPP1R13L, CYTH4, VEZT, CYBRD1, APRT, TMEM63B, NHLRC3, ENOX2, SH3D19, ZMIZ2, CLDN12, HNRNPH3, TEF, MRRF, AK2, MLST8, KDM6A, RBMS3, RNASE1, EPC1, SEPTIN11, RNF40, LAMB2, APOBEC3G, OCRL, RBM26, CNN2, EXOC3, CLIP1, TRMT9B, TBCB, RCOR3, ATP8B4, IAH1, FAM47E, MPV17, TM9SF1, PARP3, EIF3G, KHNYN, VPS13D, BMP3, TGFBR2, CA3, SLC4A2, LRRN4, INPP5D, CPXM1, LSAMP, EFCAB6, CYP2S1, PHF20L1, CD2, NKIRAS1, SLC39A7, NCF4, ANAPC5, TMEM8B, PRIMPOL, CHD4, ZNF525, MRPS30, ADH1B, ABHD6, CAST, DUSP3, DMAC2L, DCAF6, SLC35E1, OAZ2

Column: Data_Sheet_4.xlsx-ObCRC_NwCRC-Unnamed_1
Caption: of GO categories and KEGG pathways enriched in the different comparisons is shown in **Supplemental Data 4**  Click here for additional data file
Genes (426): HSPA12B, CEP164, WASF1, ATG14, HLA-F, SETD4, LAMTOR5, XAF1, SLC35H1, CC2D2A, SIK2, NF1, PDLIM5, SIPA1L2, RPLP0, GPD1, INTS15, USP48, NISCH, TLE3, DHRSX, ERCC2, OTUD6B, SMIM8, ASPH, NRF1, AKT2, FXYD1, OPA1, LRRC34, DENND4A, DCAF8, ATRN, SFXN3, WDR81, PHRF1, FCGR3A, WDR91, CCN5, SH3GLB1, ACY1, USP19, CARD8, METTL2B, CAST, RBM23, FHL1, ABTB1, ZNF212, DUSP22, CDK7, CNPY3, NHLRC3, NTRK3, ATXN2L, RUSF1, RAB1A, AFF4, EGR3, PCGF5, HSD17B4, HMGXB3, ECHDC2, DDX11, TBC1D9B, KYAT3, RASGRF2, RBM39, TOMM40L, FCHO1, HSPA2, TRAPPC12, LMO3, GARS1, ZNF668, FITM2, SEL1L3, ZNF333, NDUFV1, IDUA, HP, POFUT2, STX16, ELMOD3, SLC27A2, CEMIP2, CFI, TNS2, RNF38, GUK1, C8orf76, CAMK2D, TAX1BP3, FAHD2A, RSRP1, ZNF226, ALG9, CDK11B, PIGT, FAM156B, BAG6, ITPRIP, RAMP2, RALY, RASAL2, HEBP2, SSH1, ITGB1, ICAM2, FASTKD1, RLIG1, RPS6KB2, TSPOAP1, PCDH1, TMEM260, RPUSD3, SLC4A3, SLC15A4, NPIPA9, BRD1, CCHCR1, TCTN1, SREBF1, ACP1, MFAP4, TIMM44, EPB41L1, RAB40C, WASL, PKN1, SPHK2, TBC1D10A, TEF, WIPI1, GUF1, DIO2, ALMS1, EIF3B, PNPLA8, SGCE, GNAS, JAGN1, ILF3, THRA, TMPPE, TTN, MRPL43, AP3M1, P2RY12, MCM8, CREBBP, RNF141, RBPMS, ZNG1E, SHFL, PARD3B, TNFSF10, DCAF11, GMPR2, ABCA7, PRMT7, UGP2, HAAO, PPP2R5D, MCM3, TPR, EBF1, CLPTM1L, LVRN, KLC1, STK24, HS6ST1, NOTCH4, SMIM29, BCAS3, PMEPA1, PHYH, NAALAD2, TM7SF3, NT5M, TMEM52, SLC22A17, SMOC1, ZFAND3, ABCA8, ALDH3A2, YWHAZ, SYS1, FKBP9, PHF11, PER3, PSMA7, HR, NT5C3B, ATP5F1A, JTB, SUMF1, ATP5MC3, ABL1, CD47, USE1, DNPH1, PODXL, S100A16, RCOR3, RBM7, PRKACA, BTNL9, KALRN, UBE2D3, TAF8, CALM3, PEX11G, ODF2, CNPY2, TXNDC9, GGNBP2, PKD1, SNAPC2, RBM24, ROGDI, NUP98, PMM1, HMGCR, RFNG, SELENOP, ZNF248, PACRGL, NDRG2, PFKL, CLDN11, PPP1CC, EMC9, LETM1, PHLDB1, CHMP3, RABGEF1, UBAP2L, DYNC2I1, OAZ2, ACAD8, FAM149B1, RALGAPA1, FAM13C, LMNA, ITGAV, CYCS, MRPS15, HDAC11, IQCE, RETSAT, NID2, APOL6, RHBDD2, LSAMP, ZKSCAN1, LEPROT, KANK4, GLYR1, KBTBD4, EHD1, OCEL1, TGFB1I1, SLC10A3, AIF1L, NDUFA13, ATAD3A, SLC9D1, ERLEC1, VAMP8, SLC29A4, ADAMTSL4, NFE2L2, CPXM1, EFCAB6, RBP4, TNXB, KIAA0040, GSE1, CLCN7, WWC2, SCAF8, LLGL2, MRTFA, PTPRU, MKNK1, NDUFC2, LIAS, PLCB1, SNX16, REC8, FAM89B, PSMB3, MARCHF7, ADCK2, SRPX, MDFIC, SLX1A, AIDA, RBL2, FMO5, TTI2, HLA-A, RPL13, NGDN, NDRG1, VEZT, ARL16, NUDT7, IDS, MS4A6A, ABCG2, SEPTIN9, RPS16, IGSF3, IFI27L2, RNF135, CPLANE1, SGK1, ARID4A, DLG1, TSPAN5, CBX7, POLR2E, USO1, KLHDC4, ST7L, WDR25, NDUFS3, RIC8B, MEGF8, CC2D1A, NFKBIB, RBAK, PHLDA3, WNK1, CSPG5, NXT2, MYO19, GFOD2, OTUD4, SPARC, ARHGAP10, RIN3, CIRBP, PIGA, DCTN3, SETD5, DOCK8, NTAN1, CLPB, MCRIP2, PEPD, RABL2B, KDM4B, PTPRK, GPR132, HLA-DRB5, FAM120A, RBM41, MRPS11, NR4A3, RACK1, UBL5, FZD6, ATP8A1, EMCN, TRAPPC5, SIAH1, ACTG1, SDR39U1, ARMC5, ENPP2, BUD31, TET2, CD244, MDFI, SELENBP1, USP45, HIVEP2, MZT2A, PINLYP, SYNE1, DDR1, PRKAG2, MYO6, CYRIB, TMEM214, MINK1, ITPRID2, NELFE, ETF1, POLR3G, DOP1A, AK2, SERPINF1, DECR1, APCDD1, RPH3AL, DMAC2, ECM1, STK16, KTN1, KIAA2013, PSAP, LGMN, RWDD2B, LAMA4, GBP2, HLA-B, AP5S1, PSMF1, GPANK1, CYTH1, TMEM167A, ARHGAP24, THAP4, FRYL, MUC20, ZNF442, OCRL, IST1, TM9SF1, ADPRM, MOCS2, MSLN

Column: Data_Sheet_4.xlsx-ObCRC_NwCRC-Unnamed_2
Caption: of GO categories and KEGG pathways enriched in the different comparisons is shown in **Supplemental Data 4**  Click here for additional data file
Genes (426): TMEM260, WWC2, SEPTIN9, SLC9D1, SH3GLB1, SUMF1, WIPI1, ATP8A1, KLHDC4, MRTFA, AP5S1, SMIM29, GMPR2, RSRP1, TNS2, WNK1, ATP5F1A, C8orf76, SELENBP1, HLA-DRB5, RBM41, LLGL2, CYTH1, SNAPC2, FZD6, SELENOP, TNFSF10, KLC1, APOL6, TOMM40L, TCTN1, DIO2, CYCS, RPS16, CYRIB, NID2, DCTN3, TNXB, SLC10A3, NR4A3, TLE3, ATP5MC3, EHD1, LMO3, OCRL, CAST, ARHGAP24, HLA-B, HSPA12B, CPXM1, LVRN, PARD3B, KBTBD4, PCDH1, PTPRU, RALGAPA1, UBL5, TEF, ITPRID2, ABCA8, NRF1, TAF8, OCEL1, CDK7, TBC1D10A, LRRC34, TTI2, NTRK3, ALMS1, MOCS2, ETF1, TAX1BP3, FAM13C, HR, BUD31, PRKACA, NOTCH4, RUSF1, PRMT7, DMAC2, HLA-A, TET2, SIK2, CLPB, OAZ2, MEGF8, RBM24, CTAGE8, SRPX, CCHCR1, HEBP2, TM7SF3, KYAT3, GFOD2, FASTKD1, GGNBP2, RBP4, IQCE, ITPRIP, ZNF442, POLR3G, NT5C3B, PMEPA1, FMO5, CARD8, FAM156B, BRD1, RPL13, ATRN, MINK1, ACY1, NUP98, CNPY2, PINLYP, RFNG, SSH1, PPP2R5D, SGCE, DOCK8, THAP4, SMOC1, OTUD6B, EMC9, FHL1, NUDT7, NTAN1, CHMP3, PKN1, TPR, PRKAG2, NELFE, WDR25, ACP1, PSMB3, FRYL, CALM3, TMPPE, ZNG1E, TBC1D9B, RNF38, DLG1, SETD4, S100A16, AIF1L, MSLN, RIN3, STK16, RASAL2, CDK11B, EPB41L1, HS6ST1, SMIM8, RCOR3, ZNF226, EFCAB6, TSPAN5, ILF3, OTUD4, THRA, IGSF3, DUSP22, AFF4, SLC4A3, RNF141, RHBDD2, SLC22A17, RWDD2B, LETM1, PTPRK, WDR91, PEX11G, GPR132, INTS15, MZT2A, KANK4, ENPP2, METTL2B, RNF135, ERCC2, RAMP2, ATXN2L, BCAS3, FXYD1, DDX11, KIAA2013, NF1, RAB40C, KTN1, DENND4A, IST1, NFKBIB, ZKSCAN1, MYO6, PSAP, PHLDB1, GLYR1, GNAS, SERPINF1, SLC27A2, MARCHF7, CPLANE1, VAMP8, ZNF117, CD244, FAM89B, MRPS11, ADAMTSL4, CEMIP2, RASGRF2, MFAP4, PHLDA3, PCGF5, SGK1, LMNA, RBM39, ERLEC1, UBE2D3, CAMK2D, USP45, RALY, NISCH, FITM2, ECHDC2, CLCN7, TXNDC9, DECR1, NAALAD2, PEPD, TSPOAP1, ARID4A, AIDA, PNPLA8, TMEM52, HLA-F, PMM1, RBM23, NXT2, PDLIM5, SIPA1L2, CBX7, ARMC5, EMCN, OPA1, SLX1A, NDRG1, CLDN11, ITGB1, MRPS15, YWHAZ, IDS, LGMN, DHRSX, REC8, USE1, SDR39U1, FAM120A, IFI27L2, CCN5, PIGA, SLC29A4, ABTB1, LSAMP, XAF1, KDM4B, RPUSD3, NDUFS3, CLPTM1L, SFXN3, EIF3B, TMEM167A, NDUFV1, USO1, NHLRC3, PHF11, MUC20, LIAS, PFKL, ACAD8, PPP1CC, SLC35H1, RACK1, ABCG2, DNPH1, SIAH1, FCGR3A, PIGT, POFUT2, WDR81, PHRF1, SETD5, ABL1, HMGXB3, HMGCR, HSPA2, SLC15A4, DOP1A, HIVEP2, ATG14, PACRGL, RLIG1, EBF1, CC2D1A, NDUFA13, RETSAT, ZNF212, CD47, ATAD3A, RBAK, RAB1A, WASL, ICAM2, ACTG1, PSMA7, HP, TIMM44, DDR1, P2RY12, ROGDI, GUK1, MYO19, BTNL9, FKBP9, ARL16, RPLP0, DYNC2I1, SHFL, PKD1, NT5M, ECM1, VEZT, AK2, LAMTOR5, KIAA0040, CSPG5, RIC8B, GUF1, PSMF1, NGDN, SPHK2, GPANK1, TRAPPC12, STX16, CNPY3, MCRIP2, SYNE1, GPD1, STK24, PODXL, JAGN1, ODF2, TMEM214, BAG6, SCAF8, MDFIC, TM9SF1, RABL2B, JTB, RPS6KB2, KALRN, CIRBP, HDAC11, ITGAV, SEL1L3, ZNF333, EGR3, NDRG2, PER3, FAM149B1, PHYH, FAHD2A, MCM3, DCAF8, SPARC, MS4A6A, ARHGAP10, USP19, ZFAND3, WASF1, RBL2, GBP2, ABCA7, TRAPPC5, ADPRM, PLCB1, SYS1, RBM7, USP48, ALG9, ALDH3A2, CREBBP, ZNF248, GSE1, FCHO1, CEP164, LAMA4, APCDD1, TTN, ASPH, ST7L, ZNF668, AKT2, CC2D2A, MDFI, POLR2E, UBAP2L, NDUFC2, HSD17B4, MRPL43, RPH3AL, RBPMS, TGFB1I1, SREBF1, RABGEF1, LEPROT, IDUA, NFE2L2, HAAO, AP3M1, UGP2, MKNK1, MCM8, DCAF11, ADCK2, ELMOD3, CFI, SNX16

Column: Data_Sheet_4.xlsx-ObCRC_Ob-Unnamed_1
Caption: of GO categories and KEGG pathways enriched in the different comparisons is shown in **Supplemental Data 4**  Click here for additional data file
Genes (590): ACO2, FKBP5, APRT, CREB1, ACADVL, CRIP2, FOXN3, ACACA, LMNA, OGG1, DDX50, DENND2D, ZNF586, NEK1, PFKFB3, ITPRIP, WDR25, CTPS2, TFG, DCTPP1, TM7SF3, TIMCC, TTI2, ZNF704, NOTCH4, LRRC45, GBP2, FMO5, SDR39U1, RPS6KA3, CNIH4, ORMDL3, ARHGEF18, IDO1, GPR108, SPEN, KLHDC2, MPST, CCDC125, CTNND1, CREBBP, MINDY2, SRSF1, INSIG1, TNFAIP6, MACROD2, NAPA, DCXR, KIZ, EIF4A1, NFATC2, NSMF, AGFG1, EHD4, HLA-F, NID2, ATP2B4, ASS1, SMAD2, NCKAP1L, ZC3HC1, STRADB, REV1, GPT, RASGRF2, WIPI2, PTBP1, SERPING1, ARMC5, LTBP2, FBXO27, PKDCC, CSNK2B, U2AF1L4, HSF2, ADCY3, ATRX, OXLD1, ADAM15, ARHGAP33, ZNF345, GNB1L, PSEN2, FBXW11, GPS1, STRAP, PPP2R5D, PLSCR4, BAG1, LENG8, CARHSP1, PLAGL1, MTNAP1, PDS5B, MRAP, KLC1, COASY, CMC1, ATP8B4, TMEM132A, HLA-DPB1, ADGRL1, AHR, ZNF768, PCDH1, THRA, ARHGEF1, MPDZ, RFXANK, CALM3, SRRM2, SAP18, TET2, NCOR2, HCFC1R1, FAAP20, TRIO, DCUN1D1, MAN2C1, LDHD, SNRNP35, RAB40C, IFIT3, CTBP1, SARS2, MFGE8, SRPX, CSNK1D, GPD1, EDA, DUSP10, TBC1D10A, LRCH4, TMEM184B, TMEM208, ELP2, CD164, N4BP2L2, ENOX2, CC2D1A, JAGN1, TBX19, XPC, SIVA1, S100PBP, ACTG1, SLC25A33, AKAP7, SPOP, UGP2, WAC, GALNT1, RBM39, PPDPF, HNRNPL, MRPS34, C19orf47, ABCG2, ARID1A, DCUN1D3, GGA1, RAB28, HEBP2, WDR91, SIDT2, TIPARP, P4HB, YBEY, MRPL43, FYN, TTLL5, SLC75A1, TMEM214, POMT2, CENPC, PKD1, SLC38A2, HNRNPH3, XRCC6, JOSD2, B2M, YWHAE, CWC27, TBC1D23, TNS2, ZBTB10, PTPDC1, GDPD5, RPS17, CTU2, UNG, NACA, SESN1, UBL5, GTF3C2, FANCC, NAIP, GTF2F1, USPL1, PCDH18, NDFIP2, SPATA2, TAF11, CEP164, NUBP2, FYB1, NPIPA9, UIMC1, KLC2, CLDND1, ALDH7A1, FBXL5, UBE2D1, EMC8, TSR3, LDHB, COL12A1, RAB38, ESD, PPP2R5C, NSA2, OPTN, FGFR1, RER1, OGDH, HECTD3, CD53, RBCK1, RPS13, ARHGEF9, ITGAV, METTL23, NHEJ1, IL6ST, RPUSD3, NOTCH2NLA, S100A1, RAB24, DDTL, SPRING1, CCL13, ACTN1, ITFG1, RABGEF1, MOCS2, MBOAT7, APCDD1, INTS3, SLC35E1, DDX11, PCK2, TBCB, TRABD, CD9, SRA1, PDGFB, COL4A2, RALA, EMC9, TXNL4A, C1D, PGAM2, LUC7L2, LRRC34, A4GALT, ZNF513, PKN1, ATG14, CAPRIN1, NOP56, UBE4B, SREBF1, THADA, EPS15L1, SPART, CLSTN2, SHFL, MED16, RPS18, MEDAG, RHOQ, DPP3, MAP1LC3A, ABCA8, MSRA, PML, BCL7B, MARK1, CHCHD6, HEMK1, HUWE1, SALL2, PALM, SEL1L2, TMEM259, ZMYM2, FOS, VPS8, SLC35A3, HADHB, HMGCR, LGMN, CCAR2, ITIH5, ATXN2L, NUP54, PIAS4, USP22, NF1, AFAP1L1, NRM, CEMIP2, NLGN4X, PALM2AKAP2, ROGDI, DMTF1, EHD1, SEMA3F, ZNF426, HELQ, CSF3, VWCE, AKT2, GPBP1L1, CCN1, DSTYK, DYM, MYBBP1A, LMCD1, C3, PIK3R1, IL1RAP, PACRGL, TNFSF10, TRAPPC14, USP48, DCAF11, SDHA, ABCA7, ACACB, VPS45, MYH1, HNRNPU, RPRD2, TBCK, KLHDC4, RASL11A, FTSJ1, EXD2, PMEPA1, NFXL1, VCF2, IARS1, TBC1D14, TRAPPC12, PPP1R12B, TYMP, IGSF3, DDR1, HROB, BIN1, ARL4A, IER3, ADIPOQ, TOM1L1, KIF1B, TMEM175, FCSK, SLC22A17, FBH1, CAST, RUVBL2, ZDHHC16, RACK1, ITPA, DDX49, CSDE1, HSPA12B, NUP93, TMEM205, TAFAZZIN, PLA2G4C, GPN1, LRP3, AP3D1, RPS9, ZNF300, CDK11B, ARMC8, XPNPEP1, HS6ST1, MRPS30, MEST, ATG4C, TRIM28, FGD5, PSMD11, MICA, TMEM100, CADPS2, NGLY1, PLXNA4, ATP5PO, LIPA, NOS3, IST1, PRG4, SKIC2, TIRAP, GATA3, AZI2, YIPF6, PRLR, RRAGB, ITGA8, GPBP1, C2CD2, DRC11, WEE1, TRA2B, AMACR, SSH1, AAGAB, MT1G, SMIM8, SGSM2, SELE, ADH1B, HP, RPL9, HM13, IGF1, CDS2, MORC4, DUSP8, LCORL, GCLC, PEPD, MED18, C6orf89, MDM2, TNIP1, DCAF8, LOX, CCL20, GNB2, ACVRL1, PCOLCE2, HNRNPM, MGAT1, RETSAT, TADA3, DOCK8, ZDHHC2, ANKHD1, TRAP1, PANK4, TMEM204, IDS, ALDH2, UBA3, COL18A1, PABPC4, MGME1, DLG1, TRIR, AIF1L, EIF2A, CWC22, POLR2E, NFATC1, TNFSF12-TNFSF13, FCGRT, LEO1, PARP2, COBLL1, N4BP1, MTA2, LARP4, CEPT1, PNPLA2, SRGAP2, LGALS3BP, FHOD3, ACKR3, DENND4B, LIPE, PTGES2, DNAJB4, ZC3H15, SSH2, PTMA, RPS2, TCAF1, SSBP1, ZNF749, NLRC5, DHX36, PPP1R13L, TM7SF2, GTPBP3, SLC5A6, HSF4, ANXA2, AGAP1, SEC31A, TM9SF1, C1QTNF1, DBNL, SERPINF1, TRMT2B, RNF138, HOMER3, ASAH1, PMP22, HSP90B1, ARHGEF7, ZSCAN18, MIF, TMEM250, SON, CACFD1, HOXA3, NUB1, SCP2, NCAPD2, RALGAPA1, SMARCAD1, VPS51, TAF8, CFAP410, PYGO2, GNAS, EIF5AL1, CCDC106, DEMA1, PIK3C3, EIF2AK1, ATXN10, TPT1, NOP53, UAP1, KLHDC8B, SLC35B1, MMS19, RNF135, YIPF2, SPARC, EIF2B5, CES1, RCHY1, LOC102724428, ZNF391, MOCS1, DGCR2, KLF3, ASNS, FAM13A, TLCD4, DCUN1D2, ATP2C1, SUGP2, PPAT, STEAP1, MFN2, ELP3, NELFE, FAM241A, AGTPBP1, HIBADH, PPP1R36, RFNG, IFI27L2, ZNF664, MLST8, UBE2D3, ST6GALNAC6, P2RY12, SAMD9L, PDCL3, CYTH2, PAXIP1, SLX1A, PSMB5, NAGK, HDAC7, DGCR6, PGLS, GRAMD1B, GYPC

Column: Data_Sheet_4.xlsx-ObCRC_Ob-Unnamed_2
Caption: of GO categories and KEGG pathways enriched in the different comparisons is shown in **Supplemental Data 4**  Click here for additional data file
Genes (589): ADCY3, PMP22, SLC75A1, SESN1, PLXNA4, DMTF1, OGG1, ITPA, POLR2E, PGAM2, N4BP2L2, NCOR2, RFXANK, PANK4, SEC31A, PABPC4, AFAP1L1, SSH2, SLC35B1, KIZ, RASL11A, LGMN, SIDT2, GPBP1, MMS19, MRAP, NOS3, MAP1LC3A, SALL2, IDS, NGLY1, ZNF426, GALNT1, NAPA, XPC, DCAF8, SRSF1, PLA2G4C, MYBBP1A, IDO1, TCAF1, ADAM15, DDX49, FOXN3, RPUSD3, POMT2, JOSD2, PCK2, CCDC125, GPR108, PTMA, GNB2, ACTN1, PMEPA1, EIF4A1, PPP2R5D, ITGAV, ARID1A, TMEM204, AKAP7, UBE2D1, HM13, PDS5B, HS6ST1, SCP2, HSF4, TIRAP, SPEN, A4GALT, MED18, NUB1, SMIM8, ADGRL1, GPS1, RALGAPA1, TYMP, C2CD2, OGDH, RASGRF2, CCDC106, DBNL, MYH1, DCUN1D1, SERPING1, ASS1, REV1, ZNF749, XRCC6, CHCHD6, SGSM2, CENPC, FCGRT, GTF3C2, ZNF768, PKDCC, SSH1, TRAPPC12, CADPS2, HLA-F, APCDD1, ARMC8, LRCH4, TMEM250, DENND4B, PIK3C3, DCUN1D3, FBXL5, HEMK1, RHOQ, RBCK1, S100A1, CSF3, RPS18, VCF2, OPTN, GRAMD1B, ATG4C, ARHGEF1, EDA, TBX19, GPN1, ARHGEF9, TTI2, ATP5PO, DGCR6, SEL1L2, METTL23, SIVA1, DYM, SPARC, RRAGB, NLRC5, VWCE, GGA1, PNPLA2, PALM, GATA3, NOP53, ALDH7A1, PCOLCE2, TRAP1, ITGA8, UGP2, ARHGAP33, PYGO2, HSPA12B, SPATA2, MSRA, TRABD, TMEM208, PARP2, CDS2, USP48, YIPF2, ORMDL3, CEMIP2, MACROD2, DEMA1, WEE1, YBEY, N4BP1, TRIR, RPS13, NSA2, PEPD, DCXR, BAG1, UBA3, PTGES2, UAP1, CTPS2, CAPRIN1, ZDHHC16, RAB24, SPOP, CTNND1, PPP2R5C, IL1RAP, TMEM132A, ADH1B, ZDHHC2, PSEN2, PACRGL, DDX50, MFN2, CTU2, FHOD3, KLHDC8B, ACADVL, MARK1, TADA3, AGAP1, PTPDC1, TBC1D23, IST1, RNF138, RPL9, TRIM28, IGF1, FANCC, CC2D1A, DENND2D, AGTPBP1, FAM241A, ATG14, LTBP2, HNRNPL, NLGN4X, UNG, ENOX2, PDGFB, ACO2, DDX11, USPL1, CARHSP1, ELP3, ATRX, SNRNP35, TBCK, P2RY12, TIMCC, NAGK, RALA, NCAPD2, NSMF, TM9SF1, SKIC2, LRRC34, MOCS2, HOMER3, AMACR, DCTPP1, ZNF300, TXNL4A, XPNPEP1, COASY, WAC, CMC1, TRMT2B, CRIP2, BCL7B, TLCD4, FCSK, EIF2AK1, RBM39, TSR3, VPS45, MDM2, HLA-DPB1, MEDAG, FGFR1, RPS17, DDTL, B2M, ACVRL1, TRAPPC14, C1QTNF1, WIPI2, MOCS1, NOP56, ALDH2, ARMC5, TMEM184B, NACA, STRAP, MPST, ACKR3, ZSCAN18, RNF135, SAP18, STRADB, UBL5, MTNAP1, ZNF345, RPS9, AKT2, SRGAP2, HELQ, CYTH2, GDPD5, WDR25, CACFD1, NFXL1, TNFAIP6, PKD1, EHD4, MT1G, FYB1, CFAP410, NDFIP2, FBH1, DOCK8, APRT, EIF2B5, PLSCR4, FAAP20, CD164, RABGEF1, INSIG1, YIPF6, NRM, ZC3H15, ARL4A, DUSP8, TNFSF10, TAF11, LRP3, SLX1A, VPS8, MTA2, RPS6KA3, CCAR2, LGALS3BP, KLHDC4, IARS1, ADIPOQ, FBXW11, COBLL1, PCDH18, NFATC1, LDHB, SMAD2, LMNA, AP3D1, CSDE1, C6orf89, NOTCH4, NHEJ1, CLSTN2, SMARCAD1, ZC3HC1, KLHDC2, FTSJ1, CWC27, PLAGL1, YWHAE, PRLR, RAB28, PIAS4, IGSF3, TAF8, TMEM100, ASNS, LRRC45, ARHGEF7, CTAGE8, ZNF704, ATP2C1, SEMA3F, JAGN1, POLR2J3, GTPBP3, PSMD11, GPT, MLST8, TM7SF3, SPART, TRA2B, THRA, MRPS30, TNS2, DPP3, IL6ST, C3, MORC4, RCHY1, ZNF664, PCDH1, LCORL, DCAF11, CCN1, PKN1, ZNF513, HECTD3, PRG4, CSNK1D, CSNK2B, HADHB, SAMD9L, STEAP1, CREB1, NF1, SARS2, RPS2, WDR91, PFKFB3, SERPINF1, UIMC1, ATXN2L, NELFE, P4HB, SELE, MEST, SHFL, RUVBL2, CD53, RETSAT, GPBP1L1, ELP2, U2AF1L4, TBCB, EMC9, UBE4B, TTLL5, ROGDI, TMEM259, MIF, MICA, NAIP, GNB1L, MFGE8, PAXIP1, EMC8, DDR1, MRPS34, HUWE1, PML, PSMB5, FKBP5, RACK1, SRRM2, CAST, MBOAT7, HNRNPM, COL4A2, HDAC7, SRPX, TMEM214, HROB, C19orf47, COL12A1, TBC1D14, HCFC1R1, TM7SF2, MAN2C1, CALM3, DGCR2, ABCA8, UBE2D3, ESD, CCL13, TNFSF12-TNFSF13, SLC38A2, HP, SPRING1, MGME1, KIF1B, SUGP2, PPP1R36, SLC5A6, FAM13A, ZBTB10, S100PBP, AGFG1, DSTYK, LENG8, TET2, LEO1, ACTG1, GYPC, CWC22, GTF2F1, AHR, SREBF1, EPS15L1, THADA, IER3, KLC1, NUP93, C1D, ZNF391, TIPARP, ITFG1, ACACA, BIN1, SLC25A33, TBC1D10A, CD9, KLC2, DHX36, PPAT, FBXO27, CREBBP, NUP54, CCL20, PTBP1, LMCD1, SDR39U1, TOM1L1, FYN, ATXN10, LIPE, MRPL43, AAGAB, TPT1, SLC35E1, MPDZ, HSP90B1, CEPT1, SDHA, FMC1-LUC7L2, RER1, LIPA, INTS3, ATP2B4, ABCG2, PPP1R13L, MED16, TRIO, FMO5, ACACB, HOXA3, EHD1, SON, HIBADH, DNAJB4, TFG, FGD5, DCUN1D2, ABCA7, DLG1, TNIP1, RPRD2, ST6GALNAC6, CTBP1, CLDND1, ITIH5, ITPRIP, RFNG, HNRNPU, CEP164, NCKAP1L, GNAS, FOS, AZI2, USP22, EIF5AL1, ARHGEF18, VPS51, GBP2, KLF3, NEK1, PPDPF, RAB40C, IFIT3, LOX, ANKHD1, HSF2, SLC35A3, IFI27L2, LARP4, GCLC, ATP8B4, NUBP2, SLC22A17, CDK11B, GPD1, HMGCR, EXD2, PGLS, ZNF586, PIK3R1, CNIH4, PALM2AKAP2, EIF2A, ASAH1, PPP1R12B, CES1, DRC11, HEBP2, SRA1, SSBP1, COL18A1, TMEM205, SOD2, ZMYM2, NID2, AIF1L, NFATC2, OXLD1, MINDY2, DUSP10, HNRNPH3, ANXA2, MGAT1, RAB38, LDHD, PDCL3, TMEM175

Column: Data_Sheet_4.xlsx-Ob_Nw-Unnamed_1
Caption: of GO categories and KEGG pathways enriched in the different comparisons is shown in **Supplemental Data 4**  Click here for additional data file
Genes (278): RNH1, FAAP20, CTU2, SLC39A10, RAB38, PEPD, STN1, FIGNL1, NT5C3A, C3, DIS3L2, ZNF200, ARF1, SRM, NCAPH2, GPSM2, CCL20, CA3, PPDPF, MAGOHB, LDHD, CCDC69, SLC25A33, MASTL, DDX50, THAP8, SRA1, NGLY1, RASGRF2, JAGN1, STK26, WDR25, LAT2, GATA2, TAGLN, SHF, FKBP5, DENND4C, LIN54, EOGT, SLC29A4, PRDM1, HPGD, FUOM, KLC1, AIDA, TM7SF3, MEST, S100PBP, LENG8, IL18, ZNF501, HLA-F, DEMA1, AP2B1, GDI2, MORN1, IFIT1, RFC2, TBC1D14, LEP, DUS1L, ALMS1, STK25, CYTH4, PDE7A, PPP1R13L, ITGA1, MEDAG, UBE2H, IRF9, WT1, XAF1, HCFC1R1, CCNDBP1, TAMALIN, SEC24C, HOMER3, YIPF2, TBC1D10A, CUL9, PAQR3, RHOT1, UBE2E3, MDH2, CD9, FAM241A, ENPP2, RIC1, SPATA13, ALDH3A2, ZDHHC16, PSMA1, PTP4A2, USP3, CD36, ARHGEF1, MAP3K13, FHL1, LOC102724428, THAP1, IQCE, NT5C3B, TBC1D1, UBXN1, L3MBTL2, GRAMD1B, PYGO2, EMC8, EIF3G, MARCHF7, SNRPD3, KCTD1, AP5S1, FSTL1, COL12A1, FKBP1A, TSPAN5, LAMTOR4, DEK, SLFN11, STAMBPL1, ZNF880, SLX1A, MBNL1, NDFIP2, CABLES1, SLC27A6, BMP3, ADGRL1, PSMA2, GOLGA6L4, ORC4, TMEM259, ECM1, GMPR2, ACAD10, SPATA7, MECP2, ACOT9, CCDC106, NUP98, TRIM28, SPART, BATF2, FMO5, ECHDC2, DCTPP1, RIPK3, PKDCC, SCP2, CMC1, DDAH2, RAB10, PCDH1, IDO1, ISCU, MMS19, TNIP1, POP5, PPP1R12B, HS6ST1, CAPN10, NAB1, CHKB, MPHOSPH10, SLC22A17, ACOT1, AKR1C1, STK11, NAPA, SRPX, ZNF391, RHOQ, SLC35B1, NELFCD, HTRA2, TIMCC, ADIPOR2, FUBP1, ELP3, ARV1, GTPBP3, FCGRT, AGO3, NUDT21, TSR3, NFATC2, GSE1, RFNG, NR1H3, AGPAT3, MED15, RNF7, ZNF345, ACTN1, CCDC88A, VPS37A, PAXIP1, IL1RAP, ILF3, TM2D1, UBE2D1, TPP1, PKN1, ARHGEF9, ACACB, RBM24, CALM3, ZNF45, ALDH7A1, LRRC37A2, MRPS34, COPE, RCSD1, LRFN5, FBXO27, NID2, TFG, PDE4DIP, LMCD1, MAP3K10, RPRD2, TCTN1, RNASEK, FYN, TSHR, UTP15, ARAP1, AUP1, EMC9, ELP5, SEC31A, ACOX3, ABCA10, HERPUD1, PYCARD, LTBP2, MRTFB, ABLIM1, GTF2A2, PRELID2, USP48, GYPC, DNAJC10, DMTF1, UBE2D3, S100A16, MTG1, PSEN1, NELFE, IARS1, SPRED3, ROGDI, FHL2, OCIAD1, LDHB, THRA, SSBP1, ZNF383, RASL11A, HM13, USP16, SAFB2, CLTA, NFATC1, PRG4, N4BP1, IGF1, U2AF1L4, LRCH4, SERF1B, CWC22, RPS17, FANCD2, UBR5, CRIP2, FAM47E-STBD1

Column: Data_Sheet_4.xlsx-Ob_Nw-Unnamed_2
Caption: of GO categories and KEGG pathways enriched in the different comparisons is shown in **Supplemental Data 4**  Click here for additional data file
Genes (277): EMC8, ABCA10, DDX50, USP3, NELFE, TPP1, SRPX, CALM3, MBNL1, LIN54, EMC9, ZNF383, NUDT21, FIGNL1, THAP1, S100PBP, THAP8, AIDA, PAQR3, AP2B1, PYCARD, MTG1, SAFB2, DENND4C, ECM1, BATF2, NELFCD, MORN1, PSMA1, CMC1, LRFN5, ACOT1, GTF2A2, CYTH4, SLC39A10, STK11, UTP15, RASGRF2, HERPUD1, RPS17, UBE2D3, DMTF1, IARS1, FBXO27, CABLES1, TAMALIN, LEP, IDO1, TBC1D10A, GTPBP3, TM7SF3, PSMA2, CD9, ROGDI, SRM, MEDAG, ARV1, RAB10, PKDCC, FANCD2, S100A16, PCDH1, CCL20, SNRPD3, LRRC37A2, HS6ST1, FUOM, CRIP2, NDFIP2, UBE2E3, CCDC69, GSE1, GDI2, GOLGA6L4, DCTPP1, SHF, TSPAN5, CLTA, SPART, CA3, RNF7, PPP1R12B, TBC1D1, U2AF1L4, TFG, ZNF345, EOGT, COPE, ZNF45, ACOT9, DEK, CD36, LDHD, THRA, COL12A1, CCDC106, IQCE, MAP3K13, PDE4DIP, STN1, ALMS1, ALDH3A2, ARF1, ORC4, RFC2, AKR1C1, PKN1, ECHDC2, AGO3, POP5, PRDM1, VPS37A, NT5C3A, HM13, TCTN1, TSHR, NFATC1, FKBP5, TIMCC, TRIM28, MAP3K10, PAXIP1, SCP2, WT1, SLX1A, MAGOHB, GRAMD1B, ALDH7A1, RBM24, CUL9, DUS1L, LAT2, MMS19, RFNG, AUP1, DDAH2, HLA-F, HOMER3, SPATA13, NAPA, DIS3L2, FAM47E-STBD1, HTRA2, LDHB, FMO5, CAPN10, LENG8, SEC31A, ZNF391, SLC35B1, RAB38, BMP3, PEPD, SERF1B, MARCHF7, ARHGEF9, MECP2, CWC22, LTBP2, ARHGEF1, FUBP1, PPDPF, MED15, IL1RAP, SLFN11, FYN, ELP5, MRPS34, UBR5, CCDC88A, PRG4, GMPR2, SLC22A17, XAF1, CTU2, MDH2, NT5C3B, USP16, KLC1, SLC25A33, OCIAD1, RHOT1, RASL11A, CCNDBP1, TBC1D14, ZNF880, HPGD, SRA1, AGPAT3, ACAD10, STK26, IGF1, FHL1, MRTFB, FSTL1, GPSM2, FHL2, GYPC, NFATC2, USP48, ISCU, NR1H3, FKBP1A, TAGLN, MEST, ACACB, STK25, TMEM259, NID2, NGLY1, RNH1, FCGRT, ENPP2, MPHOSPH10, SPRED3, TSR3, JAGN1, ELP3, PSEN1, ACOX3, UBE2H, RHOQ, MASTL, FAM241A, LAMTOR4, ILF3, PRELID2, ABLIM1, DNAJC10, IL18, RCSD1, ADIPOR2, CHKB, SLC27A6, NUP98, ZNF501, ZNF200, FAAP20, UBXN1, SSBP1, YIPF2, TM2D1, PYGO2, ZDHHC16, GATA2, SEC24C, LMCD1, NCAPH2, EIF3G, SLC29A4, HCFC1R1, RIC1, C3, IFIT1, LRCH4, PDE7A, N4BP1, PPP1R13L, NAB1, TNIP1, KCTD1, ARAP1, WDR25, DEMA1, ITGA1, RIPK3, PTP4A2, UBE2D1, STAMBPL1, ADGRL1, RNASEK, RPRD2, IRF9, ACTN1, L3MBTL2, AP5S1, SPATA7
